Paper: PMC6033959
Source: Rummagene, which extracts columns of genes from supplementary tables. Genes are given as human symbols even where the study used another organism, and not in the table's order.

Column: fimmu-09-01505.nxml--Group
Caption: IL-2, and IL-12 were observed in splenocyte cultures from mice in G1, G2, and G**3**  Cytokine production by splenocytes of immunized Kunming mice after stimulation by T. gondii lysate antigenG1G2G3G4G5G6
Genes (5): BAG6, C6orf47, CLIC1, GPANK1, PRB3
